Paper: PMC8436388
Source: Rummagene, which extracts columns of genes from supplementary tables. Genes are given as human symbols even where the study used another organism, and not in the table's order.

Column: msab246.nxml--Sample
Caption: call the consensus sequence at >90% of the sites in the region of interest (**table 1**)  Samples for which the SARS-CoV-2 sequence could be called at ≥90% of sites between 21,570 and 29,550, and the substitutions in this region relative to the putative SARS-CoV-2 progenitor proCoV2 inferred by Kumar et al. (2021)A4C1C2C9D9D12E1E5E11F11G1G11H9R11
Genes (8): PRB3, USE1, CENPX, C9, F11, WHR1, C2, ARHGEF15
